Paper: PMC9299373
Source: Rummagene, which extracts columns of genes from supplementary tables. Genes are given as human symbols even where the study used another organism, and not in the table's order.

Column: Table_2.xlsx-Cancer_cell_top100_genes-Cancer_cNMF_TOP100_DE_genes
Caption: Click here for additional data file
Genes (98): ADGRF1 AGR2 ANXA2 ATP10B ATP5F1B B2M CAND1 CCT2 CD63 CDH8 CDK4 CDKN2A CEACAM5 CEACAM6 CFTR CNOT2 CNPY2 COMMD6 CP CXCL14 CXCL17 DCLK1 DCTN2 DIS3 DNAJC3 DYRK2 FAABTP FCGR2A FRS2 FTH1 FTL GAPDH GNG5 GNS GRIN2A IFI16 KLF5 LDHB LEMD3 LGALS3 LLPH LMO7 LRIG3 LRP2 MAP1B MARCKS MDM2 MGP MIF MMP1 MON2 MUC5B NACA OS9 PLAAT4 PRDX4 RAB21 RAB3IP RAP1B RASSF3 RBP2 RPL10 RPL13 RPL13A RPL18 RPL18A RPL23A RPL3 RPL31 RPL36 RPL37A RPL41 RPLP0 RPLP2 RPS18 RPS19 RPS27 RPS27A RPS3 RPS5 RXYLT1 SERPINA1 SFTPA2 SLC16A7 SLC35E3 SLITRK6 SOX2 SPP1 SRGAP1 TFPI THAP2 TMBIM4 TSPAN31 TSPAN8 TSPO WARS1 XPOT YEATS4

Column: Table_2.xlsx-Cancer_cell_top100_genes-Unnamed_2
Caption: Click here for additional data file
Genes (94): ACSM3 ALDH1A1 ALDH3A1 ANK3 AQP1 ARFGAP3 ATP5F1E C16orf89 C3 C4BPA CAP1 CBR1 CD74 CLDN2 COLEC12 CRYM CTSE CYB5A CYB5R3 DBI DMBT1 EEF1A1 ELF5 EPS8 FABP5 FAM3D GSPT1 HLA-DMA HLA-DPA1 HLA-DPB1 HLA-DQA1 HLA-DQA2 HLA-DQB1 HLA-DRA HLA-DRB1 HLA-DRB5 HPGD HSP90B1 IFITM2 IFT57 IVD KCNJ15 KITLG LDAF1 LRRK2 MACROD2 MGLL MGST1 MSLN NAPSA NPC2 NRGN NUCB2 NUP58 PABPC1 PDIA3 PEBP4 PIGR PLAT PPIB PRKCI PRSS8 RASGRF1 RBPMS RPL13 RPL13A RPL18 RPL18A RPL21 RPL3 RPS12 RPS15A RPS2 RPS28 RPS9 RPSA S100P SCGB3A1 SCGB3A2 SEC62 SELENOW SFTPB SHISA2 SLC39A8 SLC40A1 SLPI SPINK5 ST3GAL1 TFPI TMEM213 TPT1 TSPAN1 TXN VEPH1

Column: Table_2.xlsx-Cancer_cell_top100_genes-Unnamed_3
Caption: Click here for additional data file
Genes (95): ACTB ACTG1 AKAP12 ANXA1 ANXA2 ANXA3 AREG C12orf75 C19orf33 CALM2 CAV1 CAV2 CCL2 CCND1 CD151 CD24 CD55 CD9 CEACAM6 CFL1 CLDN1 CLIC5 CMTM3 COL17A1 CREB5 CRIP2 CST6 DST EDN1 EMP2 EZR FSTL1 GPRC5A HSPB1 ICAM1 IL32 ITGB1 ITGB8 KLF6 KRT17 KRT18 KRT19 KRT7 KRT8 LAMC2 LBH LGALS1 LMO7 MACC1 MAP2 MMP7 MYL12A MYL12B MYL6 NCOA7 NEDD9 NEXN NPR3 OCIAD2 PALLD PERP PHLDB2 PRSS23 PSMA7 PTGS2 PTHLH PTTG1IP RAB11FIP1 RAB31 RAC1 RETREG1 S100A10 S100A11 S100A2 S100A6 SCEL SERINC2 SERPINE1 SOX4 SPON2 SPTBN1 STMN1 TACSTD2 TAGLN TES TM4SF1 TMOD3 TMSB10 TNFRSF12A TNNC1 TPM4 TRAM1 TRIM29 TUBA1A TXN

Column: Table_2.xlsx-Cancer_cell_top100_genes-Unnamed_4
Caption: Click here for additional data file
Genes (99): ADM ADRB2 ANKRD37 ARC ATF3 BRD2 BTG2 CCN1 CCN2 CCNL1 CDKN1A CEBPB CEBPD CITED2 CLDN4 CXCL2 CXCL3 CXCL8 DDIT3 DDIT4 DNAJA1 DNAJB1 DUSP1 EGR1 EGR2 EIF1 EIF4A3 ELF3 FOS FOSB GADD45A GADD45B GADD45G GDF15 H2AX H2BC5 H3-3B H4C3 HBEGF HES1 HSP90AA1 HSPA1A HSPA1B HSPA6 HSPA8 HSPB1 ID1 ID2 IER2 IER3 IER5 JUN JUNB KLF10 KLF4 MAFB MYC NFKBIA NFKBIZ NR0B2 NR4A1 PLK2 PPP1R15A RASD1 RGS16 RHOB RPL21 RPL23 RPL27A RPL30 RPL31 RPL37 RPL9 RPLP1 RPS13 RPS16 RPS27 RPS27A RPS3 RPS3A RRAD SAT1 SERTAD1 SGK1 SOCS1 SOCS3 SRSF7 TACSTD2 TCIM TRA2B TRIB1 TSC22D1 UBB UBC WFDC2 ZC3H12A ZFP36 ZFP36L1 ZFP36L2

Column: Table_2.xlsx-Cancer_cell_top100_genes-Unnamed_5
Caption: Click here for additional data file
Genes (94): ACAT1 ADRA2B APLP2 ARID4A ASPH ATP5IF1 ATRX BTG3 C12orf75 CDC42 CIT CLIC4 CXADR CYSTM1 DDX60 DHRS7 DRAM1 DSTN EIF3H EIF4G2 EMB ENAH EPCAM FABP3 FBN1 GLS GNG12 GRB14 HNRNPA2B1 ID3 IFI27 IFI44L IFI6 IFIT1 IFIT3 IFITM3 ISG15 JPT1 KIFAP3 KLK7 LUC7L3 LY6E MEAF6 MESP2 METAP2 MT1E MT2A MTSS1 MX1 MX2 MXRA8 NAP1L1 NDUFB9 NDUFS4 NQO1 OAS1 OAS2 OAS3 PFDN1 PLA2G1B PLCB1 PPCS PTPRF QPRT QSOX1 RAD21 RB1CC1 RBM25 RBMX RPS25 RPS27L S100A11 S100A13 SEC11C SERBP1 SMAD5 SPATS2L SRSF11 SRSF5 STAU1 TBCA TCEAL2 TM4SF4 TMBIM6 TMEM233 TMSB4X TNNC2 UQCRB USP1 WLS XAF1 ZMPSTE24 ZNF385B ZNF486

Column: Table_2.xlsx-Cancer_cell_top100_genes-Unnamed_6
Caption: Click here for additional data file
Genes (92): AKAP9 ALCAM AMY2B ANKRD36C APOD ASAH1 ATP5F1E AZGP1 BCAM BOD1L1 BPTF C16orf89 CCDC186 CFH CHD4 CMYA5 CREBBP CTSZ CYP4B1 DNAH11 DSP EMP2 FCGRT FMN1 GLCCI1 GNAS H1-3 HLA-DRB5 HMGB3 HOOK3 ITGB2 ITM2B KDR KMT2C LAMA5 LMO3 LPIN2 MAGI3 MEF2C MMP13 MRC1 MSLN MT-ATP6 MT-ATP8 MT-CO1 MT-CO2 MT-CO3 MT-CYB MT-ND1 MT-ND2 MT-ND3 MT-ND4 MT-ND4L MT-ND5 MTDH MUC15 NDRG1 NECTIN3 NIBAN1 NPNT NSD3 PABPC1 PCM1 PIGT PPDPF PRPF6 PRRC2B PSMA7 PTMS RETN RNF19A RNPC3 RPS21 S100A4 SDC1 SERINC3 SIRAL2 SLC25A37 SPINK1 SRRM2 STX16 SUSD2 SYT8 TENT5A TIMP1 TMEM130 TRIM56 TTC3 WFDC2 YWHAB ZBTB16 ZKSCAN1

Column: Table_2.xlsx-Cancer_cell_top100_genes-Unnamed_7
Caption: Click here for additional data file
Genes (91): ABCC4 ACSL5 ADGRF5 AKAP13 ALPL AQP1 AQP3 ATP11A ATP1B1 C5 CA2 CACNA2D2 CADM1 CAT CCND1 CD44 CIT CLDN18 COL8A1 COX20 CPM CTSH CYB5A CYP2B6 DHCR24 DRAM1 DUOX1 DUSP6 EGFR EPDR1 EPHX1 ESAM ESYT3 ETV5 FGGY GDE1 GGCX GKN2 HHIP HIP1 HLA-DMB HLA-DRB1 HSD17B6 HSPA5 IGFBP7 IRX3 ITGA2 ITGB6 LAMP3 LDLR LGALS12 LGI3 LPCAT1 MAOA MEGF11 MFSD2A NDNF NFIX NHSL1 NPC2 NRIP3 P3H2 PGC PIGR PLD3 PTPN13 RAI14 RNASE1 SAT1 SCD SDR16C5 SELENBP1 SELENOP SERPIND1 SFTPA1 SFTPA2 SFTPB SFTPC SFTPD SLC34A2 SLC46A2 SMC4 SUSD2 TGFBR2 TMEM163 TMEM213 TMEM243 TNC TOP1 VEPH1 WIF1

Column: Table_3.xlsx-Mac_top100_genes-Mac_cNMF_top100_DE_genes
Caption: Click here for additional data file
Genes (100): A2M ABCA1 ACP5 ADORA3 AKR1B1 ALDH1A1 ANTXR2 AP1B1 AP2A2 APOC1 APOE ASAH1 C1QA C1QB C1QC CCDC152 CCL13 CCL18 CD163L1 CD209 CD59 CD74 CD84 CFD CLIC2 CMKLR1 CPM CPVL CREG1 CTSB CTSC CTSD CTSS CTSZ DAB2 DPP4 ENPP2 EPB41L2 EPHX1 F13A1 FCGR2A FCGR3A FCGRT FCHO2 FOLR2 FUCA1 GAL3ST4 GGTA1 GLUL GPNMB GPR155 GPR34 HLA-DMA HLA-DMB HLA-DPB1 HLA-DQA1 HLA-DQB1 HLA-DRA HLA-DRB1 HLA-E IGSF6 IL2RA IQGAP2 ITM2B LGMN LILRB5 LIPA MAF MARCKS ME1 MERTK MFSD1 MS4A4A MS4A6A NCOA4 NPC2 NPL PDK4 PLA2G7 PLD3 PLTP PMP22 PRCP PSAP RASSF4 RBP1 RNASE1 RNASE6 SDC3 SELENOP SERPINF1 SLC40A1 SLCO2B1 SMPDL3A TCN2 TMEM176A TMEM176B TMEM37 TMIGD3 VCAM1

Column: Table_3.xlsx-Mac_top100_genes-Unnamed_2
Caption: Click here for additional data file
Genes (89): ACTN4 ALCAM ANKRD12 ANKRD36C ANXA1 ATF3 B3GNT5 BAZ2B BHLHE40 BOD1L1 BPTF BRD2 CCDC88A CCNL1 CEBPB CHD1 CHML CITED2 CYBB DNAJA1 DNAJA4 DNAJB1 DUSP1 EIF5 FOS FOSB GADD45A GADD45G GNAS GOLGA4 H2BC5 HBEGF HNRNPU HSP90AA1 HSP90AB1 HSP90B1 HSPA1A HSPA1B HSPD1 HSPE1 HSPH1 ID2 IER2 IER5 IFI30 IFRD1 INTS6 JMJD1C JUN JUND KLF10 KLF4 KLF6 LAMP1 LRRFIP1 MAFB PHACTR1 PHLDA1 PIM1 PLIN2 PPP1R15A PPP1R15B PRRC2C RBBP6 RETN RHOB ROCK1 RPS6 RPS8 RSRP1 S100A8 SAMHD1 SFPQ SFTPB SLC11A1 SLC2A3 SPINK1 SRRM2 TENT5A TIMP1 TPT1 TRA2B TXNIP UBB UBC VCAN WFDC2 YBX3 ZEB2

Column: Table_3.xlsx-Mac_top100_genes-Unnamed_3
Caption: Click here for additional data file
Genes (92): ACSM3 ADGRE1 ALAS1 ALDH2 ALOX5 ALOX5AP ARL4A ATP5MG BBLN C1QB C1orf162 CARD16 CCL23 CD101 CD302 CDC42EP3 CEACAM8 CST3 CSTA CTSC CTSW CXCL16 DECR1 EEF1A1 EIF1 EVL FABP4 GCA GNG11 GRN GYPC HCK HLA-DPA1 HLA-DQA1 HLA-DRA HLA-DRB1 HLA-DRB5 JPT1 KCNAB1 LGALS3BP LSAMP LSM6 LST1 LTA4H LY6E LY86 LYZ MS4A7 MYB MYL6 NDUFB1 OLR1 PABPC1 PLAC8 PYCARD RNF149 RPL15 RPL21 RPL23 RPL23A RPL30 RPL37 RPL37A RPL39 RPLP2 RPS13 RPS19 RPS2 RPS20 RPS27 RPS27A RPS29 RSPO3 S100A9 SERPINA1 SERPING1 SLC25A5 SLC25A6 SPRY1 SRGN STXBP2 SVIL TCF7L2 THBS1 TKT TMEM273 TMSB4X TSPO TXNIP TYROBP VMO1 VSIG4

Column: Table_3.xlsx-Mac_top100_genes-Unnamed_4
Caption: Click here for additional data file
Genes (97): ACP2 ACP5 ACTB ACTG1 AHNAK ANPEP ANXA1 ANXA2 ANXA5 APOC1 ATP5MC3 ATP6V1F B2M CALM3 CALU CAPG CAPN2 CCL18 CCL7 CCR1 CD36 CD63 CD68 CD9 CD99 CHI3L1 CHIT1 CIRSR COXFA4L3 CSTB CTSB CTSD CTSL CTSZ CXXC5 DBI ELOC EMP1 EMP3 ENO1 FABP5 FAIM FDX1 FN1 FTH1 FTL GAPDH GPNMB GSTO1 HM13 HPGD IL1RN LGALS1 LGALS3 LGMN LILRB4 LIPA LMNA MACROH2A1 MATK MFSD12 MGLL MGST3 MMP19 MMP9 MREG MYADM NOP10 NPC2 NR1H3 OPTN PDIA3 PDXK PKM PLA2G7 PLD3 PRDX1 PSAP PSMA7 RALA RGCC S100A10 S100A11 S100A4 S100A6 SDC2 SERF2 SERPINE1 SH3BGRL3 SLAMF9 SLC28A3 TAGLN2 TIMP3 TM4SF19 TPM4 TXN VIM

Column: Table_3.xlsx-Mac_top100_genes-Unnamed_5
Caption: Click here for additional data file
Genes (100): A2M ACTB ADAM28 ADAM8 ADAP2 ADORA3 ANKRD22 ATF5 BCAT1 BMP2K C3 C3AR1 CADM1 CAMK1 CAPZB CCL2 CCL3 CCL3L1 CCL4 CCL5 CCND1 CD14 CD93 CKLF CLDN1 CMTM3 CORO1A CSF1R CX3CR1 DDIT4 EGR1 ENO1 ETV5 FCER1G FCGBP FOS FSCN1 GAL3ST4 GAPDH GIMAP7 GNAI2 GPR34 GPR82 GPX1 H3-3B HS3ST1 HTRA1 ID2 IER2 IFNGR2 ITGA4 LDHA LGALS1 LIMS1 LPAR6 LTC4S MAFB MARCKS MEF2C MERTK MIF MS4A6A NDRG2 NPC2 OLFML3 PALD1 PFN1 PGK1 PKIB PLAU PLXDC2 PTGS1 PTMA RAB31 RAC1 RGS1 RGS10 RHOC RNASE1 RNASE2 RNASET2 RNF145 RPL10 RPS3 SH3KBP1 SPP1 ST6GAL1 STAB1 TCF4 TGFBI TGFBR1 TLR2 TMIGD3 TNFRSF11A TPI1 TUBA1C TYMP YWHAH ZFP36L1 ZFP36L2

Column: Table_3.xlsx-Mac_top100_genes-Unnamed_6
Caption: Click here for additional data file
Genes (93): ACOD1 ANKRD22 APOBEC3A APOL3 APOL6 B2M CALHM6 CCL19 CCL5 CCL8 CD40 CMPK2 COXFA4L3 CXCL10 CXCL11 CXCL9 EPSTI1 ETV7 FYB1 GBP1 GBP2 GBP4 GBP5 GCH1 GPR84 HAPLN3 HERC5 HS3ST3B1 ICAM1 IDO1 IFI16 IFI35 IFI44L IFIH1 IFIT1 IFIT2 IFIT3 IFITM3 IL15RA IL32 IL4I1 IRF1 ISG15 ISG20 LAMP3 LAP3 MT2A MX1 NEXN NINJ1 NMI NT5C3A NUB1 OAS2 OAS3 OPTN P2RY14 PARP14 PARP9 PDGFRL PLAAT4 PLEK PLEKHO1 PLSCR1 PSMB9 PSME1 PSME2 PSORS1C1 PSTPIP2 RIGI RNF213 RSAD2 SAMD9L SLAMF7 SLAMF8 SLC2A6 SNX10 SOD2 SP110 STAT1 TAP1 TMSB10 TNFAIP2 TNFAIP6 TNFSF10 TNFSF13B TNIP3 TYMP UBE2L6 VAMP5 VCAM1 WARS1 XAF1

Column: Table_3.xlsx-Mac_top100_genes-Unnamed_7
Caption: Click here for additional data file
Genes (98): AREG ARL4C ARL5B ARRDC3 ATF3 BAG3 BCL2A1 BIRC3 BTG2 CCL20 CCL3 CCL3L1 CCL4 CCL4L2 CCL5 CCNL1 CD83 CH25H CHMP1B CLK1 CSRNP1 CXCL1 CXCL2 CXCL3 CXCL8 CXCR4 DNAJA1 DNAJB1 DNAJB4 DUSP1 DUSP2 EGLN3 EGR1 EIF4A3 EN2 EREG ERRFI1 FOS FOSB G0S2 GADD45B GEM GPR183 GSTM2 H3-3B HES1 HSP90AA1 HSP90AB1 HSPA1A HSPA1B HSPD1 HSPH1 ICAM1 IER2 IER3 IER5 IFI27 IL1A IL1B IL20 IL6 JUN JUNB KDM6B KLF2 KLF4 KLF6 MAFF NAMPT NFKBIA NFKBIZ NR4A1 NR4A2 NR4A3 PHLDA1 PLIN2 PMAIP1 PNRC1 PPP1R15A PPP1R15B PRDM1 PTGS2 RCAN1 RGS1 RGS2 RIPK2 RRAD SAT1 SGK1 SLC2A1 SOD2 TIPARP TNF TNFAIP3 UBC ZFAND5 ZFP36 ZNF331

Column: Table_3.xlsx-Mac_top100_genes-Unnamed_8
Caption: Click here for additional data file
Genes (96): ACAT2 ADCY3 ALOX5AP APLP2 ASRGL1 ATP1B1 ATP6V0D2 BHLHE41 BSG C1QA CA2 CD52 COLEC12 CPE CXCL16 CYBB DBI DCSTAMP DHCR24 DHCR7 DHRS4 EPB41L1 F2R FABP3 FADS1 FADS2 FAM89A FBP1 FDFT1 FDPS FKBP15 GCHFR GLRX GPX3 GUSB HBEGF HCST HES2 HEXB HLA-C HLA-DQA2 HLA-DQB1 HLA-DRB5 HMGCS1 ID3 IDI1 IFI6 IGFBP2 IL17RB INHBA INSIG1 JAKMIP2 JAML LDHB LDLR LILRA5 LIMS2 LPL MARCO MCEMP1 MME MRC1 MSMO1 MSR1 MT-ATP6 MT-CO1 MT-CO2 MT-CO3 MT-CYB MT-ND1 MT-ND2 MT-ND4 MT-ND4L MT-ND5 NMB NUPR1 OSCAR PCOLCE2 PEBP1 PLBD1 PRSS21 PRXL2A RETN RETREG1 RMDN3 S1PR4 SC5D SCD SERPINA1 SPN SQLE SSBP3 TFRC TGM2 TREM1 TSPO
